Gene lists read by software from the paper's tables and supplementary files (Rummagene). Names were converted to human gene symbols, whatever the organism studied; row order is not kept.

Genes (16): FAU, HTR1E, RPS15, RPS16, RPS17, RPS18, RPS19, RPS20, RPS21, RPS23, RPS24, RPS25, RPS26, RPS27, RPS28, RPS29
Column: 12913_2025_12890_MOESM1_ESM.pdf-15-Search_ID

Paper: PMC12211805
